Paper: PMC3500769 (part 3 of 3)
Gene lists read by software from the paper's tables and supplementary files (Rummagene). Names were converted to human gene symbols, whatever the organism studied; row order is not kept.

Column: srep00875-s3.xls-PAX2-Time_4
Caption: Supplementary InformationSuppl. File 2
Genes (427): ABCA3, ABHD12B, ACER3, ADAM30, ADAMTS20, AGBL4, AKAP6, AMPD1, ANKRD11, ANP32E, AP4B1, APCDD1L, APP, APPBP2, ARFGEF2, ARHGAP5, ARHGEF17, ARNT, ARPP19, ASH1L, ASTN1, ATG2B, ATOSA, ATP1A1, ATP4A, ATP6V1D, ATP8B4, ATP9A, AVPR1A, B3GALT2, BAGE, BAGE4, BATF, BCAS1, BCAS2, BCAS3, BCAS4, BCL2L1, BCL2L15, BCL9, BMAL1, BMP7, BRINP2, BRIP1, BTG2, C12orf42, C1orf116, CA10, CA14, CA4, CACNA1C, CACNA1E, CALML3, CAPN5, CASQ2, CBLN4, CCDC198, CCN1, CCND1, CD160, CD2, CD44, CD58, CD5L, CDC27, CDC73, CDH13, CDH4, CENPF, CENPN, CEP128, CFL2, CHCT1, CHD1L, CHD6, CHEK2, CHGA, CIMIP1, CLEC3A, CLTC, CNTN2, COG3, CPNE8, CPSF6, CR2, CRISPLD2, CRNKL1, CRNN, CSDE1, CSRP1, CTCFL, CTSE, CYP24A1, DCLRE1A, DCLRE1B, DDAH1, DEFB118, DEFB121, DENND1B, DENND2C, DGCR6, DHX32, DHX40, DISP1, DLST, DMXL2, DNAJA3, DOK5, DTWD1, EDN3, EEIG2, EFCAB13, EFCAB3, EHF, EIF2S1, EIF4B, EMSY, ENTPD6, ERGIC3, ESD, ESR2, ESRRG, EYA2, FAABTP, FAM163A, FANK1, FAR1, FBXO33, FEZ1, FGF3, FGF7, FLG2, FLRT2, FMO5, FOS, FOXA1, FOXA2, FOXL1, FREM2, FSCB, FSHB, FUT8, GAB2, GABPB2, GINS2, GJA5, GNAS, GNG2, GPATCH2, GPHN, GPR52, HDC, HEATR6, HFM1, HIPK1, HJV, HLF, HMCN1, HOXB3, HOXC13, HRNR, HS3ST2, HTR2A, HYDIN, IER5, IL24, INTS2, IRF8, ITPK1, ITPR2, JPH3, JPT1, KCND3, KCNK2, KCNT2, KCTD14, KCTD3, KCTD4, KIAA0040, KIAA0513, KIAA0586, KIF16B, KRT36, KTN1, LCOR, LHX9, LPCAT3, LRCH1, LRP1, LRRC42, LRRC4C, LRRIQ1, LYSMD2, MAB21L3, MACROD1, MAF, MAGI3, MAN1A2, MAN1C1, MAP6, MAPK6, MAPKAPK2, MBTPS1, MC3R, MDGA2, MED13, METTL15, METTL9, MFAP4, MIMS2, MIPOL1, MIS18BP1, MOAP1, MOGAT2, MPHOSPH6, MRC1, MRGPRX1, MTIF3, MYO1D, MYO5A, MYO5C, NACA2, NAV1, NBPF1, NBPF10, NBPF11, NBPF20, NBPF4, NCOA3, NEGR1, NEK7, NELL2, NGF, NHLH2, NID1, NLE1, NOTCH2, NPAS3, NPEPL1, NR5A2, NRAS, NRXN3, NTNG1, OLFML3, ONECUT1, OR10T2, OR9K2, OTOR, PAPPA2, PARD6B, PARN, PARVA, PAX1, PCDH15, PCF11, PCK1, PCNX1, PCNX4, PDC, PDE3A, PDE4DIP, PDHX, PDILT, PECAM1, PFDN4, PGF, PHACTR3, PHTF1, PLA2G4A, PLAAT5, PLCB4, PLCG1, PLCG2, PMEPA1, PNN, POLD3, POLR3GL, POTEB, PPFIA4, PPM1A, PPM1D, PPM1E, PRELID3B, PREX1, PRIMA1, PRKCH, PRMT6, PRPF18, PTPN1, PTPN22, PTPRC, PTPRM, PTPRT, RAB13, RAB22A, RAB6A, RAD51B, RAD51C, RAE1, RALGAPA2, RAP1B, RASAL2, RASSF5, RBFOX1, RBM14, RBM38, REG4, RGS2, RGS4, RGS6, RGS7, RHOF, RIPOR3, RPAP3, RPL10L, RPL13, RPS6KA5, RPS6KB1, RSBN1, RTEL1, S100A10, S100A11, SCG3, SCYL2, SEC22B, SERP2, SERPINC1, SIKE1, SIPA1L1, SIX4, SIX6, SKA2, SKAP1, SLC22A15, SLC24A4, SLC25A21, SLC25A24, SLC25A44, SLC27A2, SLC45A3, SLC6A5, SNX5, SP1, SP7, SPATA17, SPATA7, SPCS2, SPG7, SPO11, SPON1, SPRYD3, SPRYD4, SPTLC2, SRCAP, STX16, STX6, SUCO, SULF2, SV2B, SYCP1, SYNE2, SYT1, SYT17, SYT6, TASP1, TBX2, TBX4, TCHHL1, TEAD1, TEX14, TEX2, TFAP2C, TGFB2, THEM4, TIPE2, TIPE3, TMEM260, TMX4, TNNI1, TOGARAM1, TPX2, TRHDE, TRIM25, TRIM33, TRIM37, TRPM7, TSC22D1, TSHB, TSNAX, TSPAN2, TTC6, TTC7B, TUBD1, USH1C, USH2A, USP14, USP32, USP50, USPL1, UVRAG, VAC14, VANGL1, VAPB, VAV3, VMP1, WDR25, WDR72, WDR74, WIF1, WWOX, WWP2, XPR1, XRN2, YES1, ZBP1, ZBTB1, ZBTB41, ZC3H13, ZCCHC14, ZFHX3, ZFP64, ZHX3, ZMYND8, ZNF10, ZNF217, ZNF285, ZNF563

Column: srep00875-s3.xls-PAX2-Time_24
Caption: Supplementary InformationSuppl. File 2
Genes (291): ACBD6, ACP6, ADAM30, ADAMTS18, ADAR, ADCK1, AMPD1, AP4B1, AP4E1, APCDD1L, APP, APPBP2, ARFGEF2, ARL4D, ARNT, ARPP19, ATOSA, ATP1A1, ATP4A, ATP8B4, B3GALT2, BAGE, BANP, BAZ1A, BCAS1, BCAS2, BCAS3, BCAS4, BCL2L1, BCL2L10, BCL2L15, BMP7, BRIP1, BTBD7, C14orf39, C4BPA, CA4, CACNA1C, CACNA1E, CALM1, CASQ2, CBLN4, CCM2L, CD160, CD1C, CDC27, CDC50B, CDH13, CDH4, CDYL2, CFHR3, CHCT1, CHD6, CHEK2, CIMIP1, CLTC, CMC2, COX16, CRISPLD2, CRNN, CSDE1, CSRP1, CTCFL, CTSS, CUL2, CYP19A1, CYP24A1, DCLRE1B, DDAH1, DDX59, DEFB118, DEFB119, DEFB121, DEFB123, DENND2C, DGCR6, DHX32, DHX40, DLST, DMXL2, DNAJB13, DOK5, DPF3, DTWD1, DYNLRB2, EEIG2, ERH, ESD, EYA2, FAM163A, FAM20B, FAM227B, FANK1, FBXO31, FBXO33, FCHSD2, FGF7, FLRT2, FOS, FOXA1, GABPB2, GJA5, GLDN, GNAS, GPATCH2, GPHN, HAO1, HDC, HEATR6, HFM1, HIPK1, HJV, HM13, HMCN1, HORMAD1, HRNR, HTR2A, HYDIN, IER5, IL24, INTS2, IQSEC3, KCND3, KCNJ4, KCNK2, KCNT2, KCTD4, KMT5B, LCOR, LCP1, LEMD3, LEO1, LIN52, LRCH1, LRFN5, LRRC42, LRRC74A, MAB21L3, MAPK6, MC3R, MDGA2, MED13, MED6, METTL9, MIA2, MICAL2, MIMS2, MIPOL1, MTIF3, MYO5A, MYO5C, NACA2, NAV1, NBPF1, NBPF10, NBPF11, NBPF15, NBPF20, NBPF4, NCOA3, NEGR1, NELL1, NGF, NHLH2, NIBAN1, NIN, NKX2-8, NLE1, NOTCH2, NPEPL1, NRAS, NRXN3, NTNG1, NUMB, OLFML3, ONECUT1, P2RY6, PARD6B, PARN, PC, PCK1, PDE3A, PDE4DIP, PECAM1, PFDN4, PHTF1, PI4KB, PKP1, PLEKHH1, PMEPA1, PPFIA1, PPM1D, PPM1E, PPP2R5E, PREX1, PRMT6, PRRX1, PTPN22, PTPRT, PTRH2, RAB22A, RAD51B, RAD51C, RAE1, RALGAPA1, RBM38, REG4, RELT, RGS6, RIPOR3, RPS6KB1, RSBN1, RTEL1, RUBCNL, S100A10, S100A11, SAMD11, SCG3, SEC16B, SEC22B, SHCBP1L, SIKE1, SKA2, SLC22A15, SLC25A24, SLC27A2, SLC39A9, SLC8A3, SPCS2, SPO11, SRGAP1, STX16, STX6, SULF2, SYCP1, SYNJ2BP, SYT6, TAFA2, TBX2, TBX4, TCHHL1, TDRKH, TEAD1, TEX14, TEX2, TFAP2C, TIPE3, TLK2, TMOD2, TNFSF18, TNNT2, TOP1, TPX2, TRIM33, TRIM37, TRPM7, TSEN15, TSG101, TSHB, TSHR, TSHZ2, TSPAN2, TTC6, TTC7B, TTLL5, TTLL9, TUBD1, TXNDC16, USP10, USP14, USP32, USP50, USP8, UVRAG, VAC14, VANGL1, VAPB, VAV3, VMP1, VRTN, WDR72, WDR74, WFDC2, XKR7, XPR1, YPEL2, ZBP1, ZFP64, ZHX3, ZMYND8, ZNF217

Column: srep00875-s3.xls-SP1-Time_0
Caption: Supplementary InformationSuppl. File 2
Genes (61): AMPD1, APCDD1L, APPBP2, ARFGEF2, BCAS1, BCAS2, BCAS3, BCAS4, BMP7, BRIP1, CA4, CASQ2, CHCT1, CIMIP1, CYP24A1, DOK5, EYA2, HEATR6, HIPK1, MED13, MYO1D, NACA2, NCOA3, NHLH2, NLE1, NRAS, NTNG1, OLFML3, PARD6B, PDE3A, PDE4DIP, PFDN4, PMEPA1, PPM1D, PPM1E, PREX1, PRMT6, RAB22A, RAD51C, RPS6KB1, RSBN1, SEC22B, SKA2, SLC25A44, STX16, SULF2, SYT6, TBX2, TBX4, TEX14, TRIM33, TRIM37, TUBD1, USP32, VANGL1, VAPB, VAV3, VMP1, ZBP1, ZMYND8, ZNF217

Column: srep00875-s3.xls-SP1-Time_1
Caption: Supplementary InformationSuppl. File 2
Genes (67): AMPD1, APCDD1L, APPBP2, ARFGEF2, BCAS1, BCAS2, BCAS3, BCAS4, BCL2L1, BMP7, BRIP1, CA4, CHCT1, CIMIP1, CSDE1, CYP24A1, DOK5, EYA2, HEATR6, LEO1, MED13, MYO1D, NACA2, NBPF20, NCOA3, NLE1, NRAS, NTNG1, OLFML3, PARD6B, PCK1, PDE3A, PDE4DIP, PFDN4, PMEPA1, PPM1D, PPM1E, PREX1, PRMT6, PTPRT, RAB22A, RAD51C, RBM38, RSBN1, RTEL1, SEC22B, SIKE1, SKA2, SLC25A44, STX16, SULF2, SYT6, TBX2, TBX4, TEX14, THEM4, TIPE3, TRIM33, TRIM37, TUBD1, USP32, VANGL1, VAPB, VMP1, ZBP1, ZMYND8, ZNF217

Column: srep00875-s3.xls-SP1-Time_4
Caption: Supplementary InformationSuppl. File 2
Genes (56): ACTN1, APCDD1L, APPBP2, ARFGEF2, BCAS1, BCAS3, BCAS4, BMP7, BRIP1, CA4, CIMIP1, CTCFL, CYP24A1, DNAJA3, DOK5, EYA2, FOXA1, GCSH, HEATR6, HOXB3, INTS2, MED13, MPPED2, MYO1D, NACA2, NCOA3, NHLH2, NLE1, NRAS, NTNG1, PARD6B, PDE4DIP, PFDN4, PMEPA1, POTEB, PPM1D, PPM1E, PREX1, RBM38, RGS5, SLC25A44, SLC7A5, STX16, SULF2, SYT6, TBX2, TBX4, TRIM37, TUBD1, USP14, USP32, VAV3, VMP1, ZBP1, ZMYND8, ZNF217

Column: srep00875-s3.xls-SP1-Time_24
Caption: Supplementary InformationSuppl. File 2
Genes (60): AMPD1, APCDD1L, APPBP2, ARFGEF2, BCAS1, BCAS2, BCAS3, BCAS4, BMP7, BRIP1, CA4, CASQ2, CHCT1, CIMIP1, CYP24A1, DOK5, EYA2, FOXA1, HEATR6, HIPK1, INTS2, MED13, NACA2, NCOA3, NLE1, NTNG1, PARD6B, PDE3A, PDE4DIP, PFDN4, PMEPA1, PPM1D, PPM1E, PREX1, PRMT6, PTPRT, RAB22A, RAD51C, SEC22B, SIKE1, SKA2, SLC25A24, SLC25A44, SLC27A2, STX16, SULF2, SYCP1, SYT6, TBX2, TBX4, TEX14, TRIM33, TRIM37, TUBD1, USP32, VAPB, VAV3, VMP1, ZMYND8, ZNF217

Column: srep00875-s3.xls-XBP1-Time_0
Caption: Supplementary InformationSuppl. File 2
Genes (96): AMPD1, AP4B1, APCDD1L, APPBP2, ARFGEF2, ATP1A1, BAGE, BCAS1, BCAS2, BCAS3, BCAS4, BMP7, BRIP1, CA4, CASQ2, CDC27, CHCT1, CHRDL2, CIMIP1, CSDE1, CTCFL, CYP24A1, DCLRE1B, DENND2C, DOK5, EYA2, FOXA1, HEATR6, HIPK1, HYDIN, INTS2, MED13, NACA2, NBPF1, NBPF15, NBPF20, NCOA3, NHLH2, NLE1, NOTCH2, NPEPL1, NRAS, NTNG1, OLFML3, PARD6B, PCK1, PDE4DIP, PECAM1, PFDN4, PMEPA1, PPM1D, PPM1E, PREX1, PRMT6, PTPN22, PTPRT, QSOX1, RAB22A, RAD51C, RAE1, RBM38, RIPOR3, RPS6KB1, RSBN1, RTEL1, SEC22B, SIKE1, SKA2, SLC22A15, SLC25A24, SLC27A2, SPO11, STX16, SULF2, SYCP1, SYT6, TARS2, TBX2, TBX4, TEX14, TEX2, TOP1, TRIM33, TRIM37, TRMT1L, TSHB, TSPAN2, TUBD1, USP32, VAPB, VASH1, VAV3, VMP1, ZBP1, ZMYND8, ZNF217

Column: srep00875-s3.xls-XBP1-Time_1
Caption: Supplementary InformationSuppl. File 2
Genes (123): AMPD1, ANKRD11, AP4B1, AP4E1, APCDD1L, APPBP2, AREL1, ARFGEF2, ARRB1, ATP1A1, ATP8B4, BAGE, BCAS1, BCAS2, BCAS3, BCAS4, BCL2L10, BMP7, BRIP1, CA4, CASQ2, CD55, CDC27, CENPN, CEP350, CHCT1, CIMIP1, CSDE1, CTCFL, CYP19A1, CYP24A1, DCLRE1B, DEFB121, DENND2C, DOK5, DPY19L2, EYA2, FAM227B, FCF1, FOXA1, HEATR6, HIPK1, HM13, HYDIN, INTS2, IRF8, KCND3, KTN1, LEO1, LGR4, LRCH1, MBTPS1, MC3R, MED13, MYLK2, NACA2, NAV2, NBPF1, NBPF20, NCOA3, NGF, NHLH2, NLE1, NOTCH2, NPEPL1, NR5A2, NRAS, NTNG1, OLFML3, PARD6B, PCK1, PDE4DIP, PECAM1, PFDN4, PHTF1, PMEPA1, POTEB, PPM1D, PPM1E, PREX1, PRMT6, PTPN22, RAB22A, RAD51C, RAE1, RBM38, REG4, RIPOR3, RPS6KB1, RSBN1, RTEL1, SEC22B, SIKE1, SKA2, SLC22A15, SLC25A24, SP1, SPO11, STX16, SULF2, SYCP1, SYT6, TBX2, TBX4, TEX14, TEX2, THAP12, TIPE3, TRIM33, TRIM37, TSHB, TSPAN2, TTLL9, TUBD1, USP32, VAC14, VANGL1, VAPB, VAV3, VMP1, ZBP1, ZMYND8, ZNF217

Column: srep00875-s3.xls-XBP1-Time_4
Caption: Supplementary InformationSuppl. File 2
Genes (98): ABTB3, ADCY9, AMPD1, AP4E1, APCDD1L, APPBP2, ARFGEF2, ATP9A, BAGE, BCAS1, BCAS2, BCAS3, BCAS4, BMP7, BRIP1, CA4, CACNA1E, CASQ2, CCDC177, CDC27, CHCT1, CIMIP1, CTCFL, CYP24A1, DCLRE1B, DENND2C, DOK5, EYA2, FOXA2, FRMD6, GABPB2, HEATR6, HIPK1, HOXB3, INTS2, KCNH6, LRRC74A, MAB21L3, MED13, MON1B, NACA2, NBPF1, NBPF11, NCOA3, NHLH2, NKX2-3, NLE1, NOTCH2, NPEPL1, NRXN3, NTNG1, PARD6B, PCK1, PDE4DIP, PECAM1, PFDN4, PMEPA1, PPFIA4, PPM1D, PPM1E, PREX1, PRMT6, PTPN1, PTPN22, PTPRT, RAB13, RAB22A, RAD51C, RHOF, RIPOR3, RPS6KB1, SEC22B, SIKE1, SKA2, SLC22A15, SLC25A24, SNX6, SPG7, STX16, SULF2, SYCP1, SYT6, TBX2, TBX4, TDP1, TEX14, TRIM33, TRIM37, TSHB, TSPAN2, TUBD1, USP32, VAPB, VMP1, WDR72, ZBP1, ZMYND8, ZNF217

Column: srep00875-s3.xls-XBP1-Time_24
Caption: Supplementary InformationSuppl. File 2
Genes (99): AMPD1, AP4B1, APCDD1L, APPBP2, ARFGEF2, ATP1A1, ATP8B4, BAGE, BCAS1, BCAS2, BCAS3, BCAS4, BCL9, BMP7, BRIP1, CA4, CASQ2, CDC27, CDH4, CDYL2, CHCT1, CIMIP1, CSDE1, CTCFL, CYP24A1, DCLRE1B, DENND2C, DOK5, EYA2, FBXO28, FOXA1, GNAS, HEATR6, HIPK1, HYDIN, INTS2, KCND3, MAB21L3, MED13, NACA2, NBPF1, NBPF15, NBPF20, NCOA3, NHLH2, NLE1, NOTCH2, NPEPL1, NRAS, NTNG1, OLFML3, P2RY6, PARD6B, PDE4DIP, PECAM1, PFDN4, PMEPA1, PPM1D, PPM1E, PREX1, PRMT6, PTPN22, PTPRT, RAB22A, RAB3IP, RAD51C, RAE1, RBM38, RIPOR3, RPS6KB1, S100A11, SEC22B, SIKE1, SKA2, SLC22A15, SLC25A24, SPO11, STX16, SULF2, SYCP1, SYT6, TBX2, TBX4, TCHHL1, TEX14, TEX2, TRIM33, TRIM37, TSHB, TSPAN2, TTC6, TUBD1, USP32, VAPB, VAV3, VMP1, ZBP1, ZMYND8, ZNF217

Column: srep00875-s2.xls-Target_Genes-Unnamed_1
Caption: Supplementary InformationSuppl. File 1
Genes (276): ABCB1, ACER3, ACHE, ADAMTS9, AMPD1, AP4B1, APCDD1L, APOD, APPBP2, ARFGEF2, ARHGEF18, ARL4D, ASB4, ATP1A1, ATP4A, ATP8B4, ATXN7, ATXN7L1, BAGE, BCAP29, BCAS1, BCAS2, BCAS3, BCAS4, BCL2L1, BCL2L10, BCL2L15, BCL9, BDH1, BET1, BMP7, BRIP1, CA4, CACNA1B, CADPS, CASQ2, CBLL1, CCDC170, CCDC50, CD36, CDC26, CDC27, CDK6, CENPC, CEP15, CHCT1, CHD6, CHEK2, CIMIP1, COG5, COL26A1, CROT, CSDE1, CTCFL, CUL2, CUX1, CYP24A1, CYP3A4, DCC, DCLRE1B, DEFB115, DENND2C, DGCR6, DHX32, DLD, DLG1, DLX6, DNAJB9, DOCK4, DOK5, DORIP1, DTWD1, DUS4L, EHBP1, EYA2, FAM227B, FAM91A1, FANK1, FBXL13, FCMR, FER1L6, FEZF2, FGF12, FOXA1, FOXP2, FRG1, GATAD1, GJE1, GK2, GNAS, GPHN, GPHRA, GPR22, GPR85, GRHL2, GTPBP10, HBP1, HDC, HFM1, HIPK1, HRCT1, HRNR, HYDIN, ID1, IFRD1, IMMP2L, INTS2, INTS4, KCND3, KCNJ4, KMT2C, KMT2E, LAMB1, LAMB4, LCOR, LHFPL3, LMTK2, LRATD2, LRCH1, LRFN5, LRRC42, LRRN3, LSM3, MAB21L3, MAGI2, MAMDC2, MAN1A1, MED13, MIPOL1, MRPL48, MTIF3, MTSS1, MUC17, MUC20, MUC4, MYC, MYO1D, MYO5C, NACA2, NBPF1, NBPF10, NBPF11, NBPF15, NBPF20, NBPF4, NCOA3, NGF, NHLH2, NLE1, NOTCH2, NPEPL1, NPTX2, NRAS, NRCAM, NSMCE2, NTNG1, OLFML3, OPA1, OR2AE1, OR4F29, ORC5, PAPPA2, PARD6B, PARN, PCK1, PDE3A, PDE4DIP, PECAM1, PEX11B, PFDN4, PHTF1, PIK3CG, PMEPA1, PMPCB, PNPLA8, PPEF2, PPM1D, PPM1E, PPP1R3A, PPP1R9A, PPP4R2, PREX1, PRICKLE2, PRIM2, PRKAB2, PRKAR2B, PRKRIP1, PRMT6, PRUNE2, PSMD14, PSMD6, PTPN22, PTPRG, PTPRN2, PTPRT, PUS7, RAB22A, RAD51C, RAE1, RELN, RINT1, RIPOR3, RNF139, RPS6KB1, RSBN1, RTEL1, SACK1A, SAMD9, SEC22B, SEMA3C, SEMA3D, SENP5, SIKE1, SKA2, SLC22A15, SLC25A24, SLC26A4, SLC26A5, SLC27A2, SLCO5A1, SNRPE, SNX16, SOX11, SPO11, SPRY3, SQLE, SRPK2, STX16, SULF2, SYCP1, SYNPR, SYPL1, SYT6, TBX2, TBX4, TEX14, TEX2, THEM4, THOC7, TMEM106A, TMEM168, TMEM243, TMEM65, TMOD3, TPX2, TRIB1, TRIM33, TRIM37, TRPM7, TRRAP, TSHB, TSPAN2, TTC6, TUBD1, TYW2, UEVLD, UGT2B4, USP14, USP17L2, USP32, VAC14, VANGL1, VAPB, VAV3, VMP1, WASHC5, WDR74, ZBED8L, ZBP1, ZMYND8, ZNF217, ZNF254, ZNF277, ZNF572, ZNF595, ZNF782

Column: srep00875-s2.xls-Target_Genes-Unnamed_5
Caption: Supplementary InformationSuppl. File 1
Genes (430): ACAP2, ACHE, ACP6, ADAM22, ADAMTS9, AGFG2, AKAP9, AMPD1, ANXA13, AP4B1, AP4E1, APCDD1L, APOD, APPBP2, ARFGEF2, ARHGEF18, ARL4D, ARNT, ARPP19, ASB4, ASNS, ATOSA, ATP13A4, ATP1A1, ATP4A, ATP6V1C1, ATP8B4, ATXN7, ATXN7L1, BAGE, BAIAP2L1, BBS9, BCAP29, BCAS1, BCAS2, BCAS3, BCAS4, BCL2L1, BCL2L15, BCL9, BDH1, BET1, BMP7, BMPER, BRI3, BRINP3, BRIP1, BTRC, CA4, CACNA1C, CACNA1E, CACNA2D1, CADPS, CALCR, CASD1, CASQ2, CBLL1, CBLN4, CCDC170, CCDC50, CCM2L, CD160, CD36, CDC27, CDK6, CENPC, CEP15, CHCT1, CHD6, CHEK2, CHRM1, CIMIP1, CLDN12, CNBD1, CNOT3, COG5, COL1A2, COL23A1, COL26A1, COL5A1, CRISPLD2, CROCC, CSDE1, CSRP1, CTCFL, CUL2, CUX1, CYP24A1, CYP3A43, DCAF5, DCC, DCLRE1B, DCSTAMP, DEFB115, DEFB116, DEFB119, DEFB123, DEFB124, DENND2C, DGCR6, DHX32, DLG1, DMXL2, DNAJC2, DOCK4, DOK5, DPY19L2, DPYS, DSCAM, DTWD1, DUS4L, DUX4, DYNC1I1, EHBP1, ELAPOR2, ELL2, EMSY, ENSA, ENTPD2, EPHB4, ERBB4, EYA2, FAM120B, FAM227B, FAM43A, FAM91A1, FANK1, FBXL13, FBXO32, FCMR, FER1L6, FEZF2, FGF12, FOXA1, FOXP2, FRG1, FUT8, GABPB2, GJE1, GK2, GLDC, GNAI1, GNAS, GP5, GPHN, GPR149, GPR22, GPR85, GRM3, GTF3C1, H2AC19, HAO1, HBP1, HCK, HDC, HFM1, HGF, HIPK1, HJV, HMCN1, HMGCS2, HRCT1, HRNR, HTR2A, HYDIN, IFRD1, IFT22, IMMP2L, INTS2, INTS4, ITGA10, KCND3, KIAA1958, KMT2C, KMT2E, KRIT1, LAMB1, LAMB4, LCOR, LDHD, LEO1, LHFPL3, LMTK2, LRATD2, LRCH1, LRP12, LRRC15, LRRC17, LRRC42, LRRN3, MAB21L3, MAGI2, MAMDC2, MAN1A1, MB21D2, MC3R, MDGA2, MED13, METTL9, MIPOL1, MR1, MTERF1, MTIF3, MTSS1, MUC17, MUC20, MUC4, MYC, MYL10, MYO1D, MYO5A, NACA2, NAMPT, NAPEPLD, NBPF1, NBPF10, NBPF11, NBPF15, NBPF20, NBPF4, NCOA3, NDUFB9, NGF, NHLH2, NLE1, NOTCH2, NPEPL1, NPTX2, NRAS, NRCAM, NRXN3, NSMCE2, NTNG1, OLFML3, OPA1, OR4F29, ORC5, OSGIN2, P2RY1, P4HA3, PARD6B, PARN, PCK1, PCSK5, PDAP1, PDE3A, PDE4DIP, PDK4, PDRG1, PDZK1, PECAM1, PFDN4, PHTF1, PIK3CB, PIK3CG, PLEK2, PLS1, PMEPA1, PNPLA8, PON1, PPEF2, PPFIA1, PPM1D, PPM1E, PPP1R2, PPP1R3A, PPP1R9A, PPP4R2, PPP4R3A, PREX1, PRICKLE2, PRIM2, PRKAR2B, PRKDC, PRKRIP1, PRMT6, PRUNE2, PSMC2, PSMD14, PSMD6, PTPN22, PTPRC, PTPRG, PTPRN2, PTPRT, PUS7, RAB22A, RABGAP1L, RAD51B, RAD51C, RAE1, RBM38, REG4, RELN, REM1, REN, RGS3, RHEX, RIMS2, RINT1, RIPOR3, RNF168, RPS6KB1, RSBN1, RTEL1, RUBCNL, RUNDC3B, S100A10, S100A11, SAMD9, SCG3, SDHAF3, SEC14L1, SEC22B, SEL1L, SEMA3A, SEMA3C, SEMA3D, SEMA3E, SENP5, SERPINE1, SIKE1, SKA2, SLC22A15, SLC25A13, SLC25A21, SLC25A24, SLC25A40, SLC26A3, SLC26A4, SLC26A5, SLC27A2, SLC38A6, SLCO5A1, SMURF1, SNRPE, SNTB1, SNX16, SPO11, SPPL2A, SPRY3, SQLE, SRI, SRPK2, STEAP1, STEAP4, STON2, STX16, STX6, SULF2, SUSD1, SYCP1, SYNPR, SYPL1, SYT6, TAFA2, TAMM41, TBX2, TBX4, TCHHL1, TDRKH, TEKT4, TEX14, TEX2, TFPI2, TFR2, TFRC, THAP5, THOC7, TLK2, TMEM106A, TMEM121, TMEM130, TMEM168, TMEM65, TMEM81, TP53TG3, TPX2, TRHR, TRIB1, TRIM33, TRIM37, TRIP6, TRRAP, TSHB, TSPAN2, TTC6, TTLL5, TUBD1, TUT7, UGCG, UGT2B4, USP14, USP17L2, USP32, USP50, USP8, UTS2B, UVRAG, VAC14, VANGL1, VAPB, VAV3, VMP1, VPS50, WASHC5, WDR31, WDR72, WDR74, XPR1, XXYLT1, YPEL2, ZBP1, ZBTB1, ZC3H13, ZCWPW1, ZDHHC7, ZFPM2, ZFR, ZHX2, ZMYND8, ZNF217, ZNF254, ZNF277, ZNF285, ZNF572, ZNF595, ZNF618, ZNF655, ZNF782

Column: srep00875-s2.xls-Target_Genes-Unnamed_9
Caption: Supplementary InformationSuppl. File 1
Genes (371): ABCB1, ACAP2, ACHE, ADAM20, ADAM30, ADAMTS20, ADAMTS9, ADCY9, AKAP6, AKAP9, AMPD1, ANKRD11, ANP32E, AP4B1, APCDD1L, APP, APPBP2, ARFGEF2, ARL4D, ASNS, ASTN2, ATP13A4, ATP1A1, ATP4A, ATP8B4, ATXN7, ATXN7L1, BAGE, BAIAP2L1, BATF, BBS9, BCAS1, BCAS2, BCAS3, BCAS4, BCL2L15, BHLHE40, BMP7, BRIP1, CA4, CA5A, CACNA1B, CACNA1C, CADPS, CASQ2, CAV1, CCDC170, CCDC50, CCND1, CD160, CD163L1, CDC27, CDH13, CDK14, CDK6, CENPC, CEP128, CEP15, CERS2, CHCT1, CHEK2, CHGA, CHL1, CIMIP1, CLDN12, CNOT3, CNTN4, COG3, COL1A2, COL23A1, COL26A1, CPQ, CSDE1, CSRP1, CTCFL, CUL2, CUX1, CYP24A1, CYP3A43, DCC, DCLRE1B, DDX18, DEFB115, DENND1B, DENND2C, DGCR6, DHX32, DLG1, DLX6, DMXL2, DOCK4, DOK5, DUSP22, DYNC1I1, ECM1, EHBP1, ELAPOR2, EMSY, ENTPD2, ESYT2, EYA2, FAM163A, FAM91A1, FANCA, FANK1, FBXL13, FBXO24, FEZF2, FGF12, FNDC3B, FOXA1, FOXP2, FRG1, GALNT18, GATAD1, GJE1, GK2, GLDC, GOLIM4, GPHN, GPR22, GPR85, HBP1, HDC, HES1, HFM1, HIPK1, HMCN1, HSD17B3, HSDL2, HYDIN, IFRD1, IGSF10, IGSF11, IL5RA, IMMP2L, INIP, INTS2, INTS4, JPH3, KALRN, KCND3, KCNJ3, KCNK2, KCTD3, KIAA0586, KRT36, LCOR, LHFPL3, LHX9, LRATD2, LRP12, LRRC17, LRRC42, LRRN3, LSG1, LYSMD2, MAB21L3, MAGI2, MAMDC2, MAN1A1, MAP3K2, MAPK6, MED13, MED27, METTL15, MIS18BP1, MMP16, MPPED2, MRPL48, MTIF3, MTSS1, MUC17, MYC, MYEOV, MYO1D, NACA2, NAMPT, NAP1L1, NAP1L4, NBPF1, NBPF10, NBPF11, NBPF20, NCKAP1L, NCOA3, NDUFB9, NGF, NHLH2, NHP2, NKX2-8, NLE1, NPEPL1, NR5A2, NRAS, NRCAM, NRP2, NRXN3, NTNG1, OLFML3, OPA1, OR4F29, ORAI2, ORC5, PAPPA2, PARD6B, PARN, PARVA, PCBD2, PCF11, PCK1, PCNX4, PCSK5, PDC, PDE3A, PDE4DIP, PECAM1, PFDN4, PHTF1, PIGZ, PIK3CG, PILRA, PLCG2, PMEPA1, PNPLA8, POTEB, PPEF2, PPM1D, PPM1E, PPP1R3A, PPP1R9A, PREX1, PRG4, PRICKLE2, PRIM2, PRKAB2, PRKAR2B, PRKDC, PRMT6, PRUNE2, PRXL2C, PSKH2, PSMD14, PSMD6, PTPN22, PTPRG, PTPRN2, PTPRT, RAB22A, RAB6A, RAD51C, RALGPS1, RBM38, RBM43, REG4, RELN, RGS3, RGS6, RGS7, RIMS2, RIPOR3, RNF19A, RP9, RPS6KB1, RSBN1, RTEL1, S100A11, SDHAF3, SEC22B, SEMA3A, SEMA3C, SEMA3E, SENP5, SERINC2, SIKE1, SKA2, SLC22A15, SLC25A24, SLC25A25, SLC26A3, SLC26A4, SLC27A2, SLC31A2, SLC6A11, SLC8A3, SLCO5A1, SNTB1, SNX16, SNX6, SOX6, SOX8, SPO11, SPON1, SPPL2A, SPRY3, SQLE, SRPK2, STX16, STX6, STXBP1, SULF2, SUSD1, SYCP1, SYNPR, SYPL1, SYT6, TARBP2, TASP1, TBK1, TBX2, TBX4, TCHHL1, TCP11, TEC, TEKT4, TEX14, TEX2, THOC7, TIPE3, TMEM106A, TMEM121, TMEM161B, TMEM168, TMEM64, TMEM65, TMX4, TNFAIP3, TOP1, TP53TG3, TPX2, TRIB1, TRIM33, TRIM37, TRRAP, TSC22D1, TSHZ2, TSPAN12, TSPAN2, TUBD1, UBE2E2, UGT2B4, USP14, USP17L2, USP32, VANGL1, VAPB, VAV3, VMP1, VPS45, WDR72, WDR74, WWOX, XKR7, XPR1, XRN2, ZAN, ZBP1, ZBTB1, ZFP37, ZFPM2, ZFR, ZHX2, ZMYND8, ZNF217, ZNF254, ZNF277, ZNF285, ZNF385B, ZNF572, ZNF595, ZPLD1

Column: srep00875-s2.xls-Target_Genes-Unnamed_13
Caption: Supplementary InformationSuppl. File 1
Genes (347): ABCB4, ACAP2, ACHE, ADAMTS9, AMPD1, AP1S1, AP4B1, APCDD1L, APPBP2, ARFGEF2, ARHGEF18, ARL4D, ARMC10, ARPC1A, ARPP19, ASB4, ASNS, ATP13A4, ATP1A1, ATP4A, ATP8B4, ATXN7, ATXN7L1, BAGE, BAGE4, BCAP29, BCAS1, BCAS2, BCAS3, BCAS4, BCL2L15, BDH1, BET1, BMP7, BRIP1, CA4, CACNA1C, CACNA1E, CACNA2D1, CADPS, CAMSAP2, CASQ2, CBLL1, CCDC170, CCDC50, CD36, CD96, CDC27, CDH4, CDK14, CDYL2, CENPC, CEP15, CHCT1, CHEK2, CIMIP1, COG5, COL26A1, COPS6, CSDE1, CTCFL, CUL2, CUX1, CYP19A1, CYP24A1, CYP3A43, CYP51A1, DCC, DCLRE1B, DCUN1D4, DEFB115, DEFB116, DEFB118, DEFB121, DENND2C, DERL1, DGCR6, DHX32, DLD, DLG1, DLX6, DMXL2, DNAJB13, DNAJB9, DNAJC2, DOCK4, DOK5, DTWD1, DUS4L, DYNC1I1, EEIG2, EHBP1, ESD, EYA2, FAM120B, FAM227B, FANK1, FBXL13, FCHSD2, FER1L6, FEZF2, FGF7, FIS1, FOXA1, FOXP2, FRG1, GABPB2, GATAD1, GJE1, GK2, GLDC, GNAI1, GNAS, GP5, GPATCH2, GPHN, GPHRA, GPR22, GPR85, GRM3, HDC, HES1, HFM1, HGF, HIPK1, HLTF, HM13, HRNR, HSDL2, HTR2A, HYDIN, IER5, IFRD1, IMMP2L, INTS2, KCND3, KCNJ4, KIAA1958, KMT2C, KMT2E, KRIT1, LAMB1, LAMB4, LCOR, LCP1, LHFPL3, LIN52, LMTK2, LOXHD1, LRATD2, LRRC17, LRRC42, LRRN3, MAB21L3, MAGI2, MAMDC2, MAN1A1, MB21D2, MED13, MEPCE, METTL9, MIMS2, MIPOL1, MRGPRD, MTIF3, MTSS1, MUC17, MUC20, MYC, MYO1D, MYO5A, NACA2, NAMPT, NBPF1, NBPF10, NBPF11, NBPF15, NBPF20, NBPF4, NCOA3, NDUFB9, NGF, NHLH2, NLE1, NOTCH2, NPEPL1, NPTX2, NRAS, NRCAM, NRXN3, NTNG1, OCM, OLFML3, ONECUT1, OPA1, OR2AE1, OR4F29, ORC5, OXTR, PARD6B, PARN, PCK1, PCYT1A, PDE3A, PDE4DIP, PDIK1L, PDK4, PECAM1, PFDN4, PHTF1, PIK3CG, PLCG2, PMEPA1, PMPCB, PNPLA8, POLD3, PPEF2, PPFIA1, PPM1D, PPM1E, PPP1R3A, PREX1, PRG4, PRICKLE2, PRIM2, PRKAR2B, PRKCH, PRMT6, PRUNE2, PSKH2, PSMD14, PSMD6, PTPN22, PTPRG, PTPRN2, PTPRT, PUS7, RAB22A, RAD51B, RAD51C, RAE1, RALGAPA1, RBM38, REG4, RELN, REM1, RGS3, RGS6, RIMS2, RINT1, RIPOR3, RNF168, RPS6KB1, RSBN1, RTEL1, RUNDC3B, S100A10, S100A11, SAMD11, SCG3, SDHAF3, SEC22B, SEMA3A, SEMA3C, SENP5, SERPINC1, SIKE1, SKA2, SLC22A15, SLC25A13, SLC25A24, SLC26A3, SLC26A4, SLC26A5, SLC27A2, SLC7A13, SLCO5A1, SMURF1, SNTB1, SNX16, SNX27, SOX11, SPO11, SPRY3, SQLE, SRI, SRPK2, STEAP4, STX16, SULF2, SYCP1, SYNPR, SYPL1, SYT6, TAC1, TBX2, TBX4, TCHHL1, TDRKH, TEX14, TEX2, TFPI2, TFR2, THOC7, TLK2, TMEM106A, TMEM168, TOP1, TPX2, TRIB1, TRIM33, TRIM37, TRIM4, TRPM7, TRRAP, TSHB, TSHZ2, TSPAN2, TTC6, TUBD1, UGT2B4, USP14, USP17L2, USP32, USP8, VAC14, VANGL1, VAPB, VAV3, VMP1, VPS50, WASHC5, WDR74, XPR1, YPEL2, ZBP1, ZFR, ZHX1, ZMYND8, ZNF217, ZNF229, ZNF254, ZNF277, ZNF510, ZNF572, ZNF595, ZSCAN25
